Gene lists read by software from the paper's tables and supplementary files (Rummagene). Names were converted to human gene symbols, whatever the organism studied; row order is not kept.

Genes (1706): AAMDC, ABCA5, ABCB6, ABHD11, ABHD14A, ABHD16A, ABHD2, ABI3BP, ABL2, ABRAXAS1, ACADSB, ACBD6, ACER3, ACOT4, ACOX1, ACSL5, ACSS3, ACTA2, ACTR2, ADAM9, ADAMTS12, ADAMTS5, ADAMTS6, ADD3, ADGRG1, ADIRF, ADORA2B, AFF3, AFF4, AFG2B, AFP, AFTPH, AGA, AGAP1, AGGF1, AGO4, AGPAT4, AGRN, AHNAK, AHNAK2, AHRR, AIG1, AIP, AJAP1, AJUBA, AK2, AK3, AK5, AKAP10, AKAP13, AKR1C1, ALCAM, ALDH3B1, ALDH5A1, ALDH6A1, ALDH7A1, ALG5, ALKBH2, ALKBH5, ALKBH8, AMACR, AMDHD2, AMFR, AMOTL1, AMPD3, ANGPTL2, ANKRD12, ANKRD13C, ANTKMT, ANTXR1, ANXA11, ANXA4, AOPEP, AP1G2, AP2B1, AP3D1, AP3S2, AP5Z1, APAF1, APEH, APLP2, APOOL, APPBP2, ARAP1, ARF1, ARFIP1, ARG2, ARGLU1, ARHGAP22, ARHGAP42, ARHGDIA, ARHGEF12, ARHGEF6, ARHGEF7, ARHGEF9, ARID4A, ARL4C, ARLN, ARMC9, ARMCX3, ARNT, ARPC5, ARRB1, ARRDC1, ARSD, ASAH1, ASNS, ASPHD1, ASPM, ASRGL1, ASS1, ASTE1, ASXL1, ATF3, ATG16L2, ATL3, ATM, ATMIN, ATOSA, ATP1B3, ATP2B1, ATP2B4, ATP6AP1, ATP6V0E1, ATRN, ATRX, ATXN1, AUNIP, AURKB, AUTS2, AZI2, B3GALNT1, B3GLCT, BACE1, BACH2, BAD, BAG2, BAG5, BAIAP2L1, BAK1, BAMBI, BAX, BAZ2B, BBS1, BBS12, BBS2, BBS9, BCAN, BCAS3, BCAS4, BCL11A, BCL2L1, BCL9L, BCOR, BDH2, BDNF, BEND6, BEX5, BGLAP, BHLHE40, BHLHE41, BIN1, BIRC3, BIVM, BLM, BLOC1S4, BLTP1, BMAL1, BMAL2, BMP2, BMPR1A, BMPR1B, BMPR2, BNIP1, BOD1L1, BOLA1, BPTF, BRAT1, BRD1, BRD10, BST1, BTN3A3, C11orf71, C12orf60, C1QTNF1, C1RL, C3, C3orf70, C6orf120, C6orf52, C8orf76, CA12, CA2, CAAP1, CALD1, CALHM2, CALML4, CALR, CAMK1, CAMK1D, CAMK2D, CAMK2N1, CAPN1, CARD16, CARD6, CARD8, CARHSP1, CARMIL1, CARNMT1, CASP4, CASP8, CAT, CAVIN1, CAVIN2, CAVIN3, CBFB, CBL, CCDC13, CCDC15, CCDC150, CCDC169, CCDC186, CCDC25, CCDC68, CCDC82, CCDC85B, CCND2, CCNG2, CCNJ, CCNL1, CCNYL1, CCPG1, CCSER2, CCZ1B, CD109, CD163L1, CD58, CD59, CD83, CDC37L1, CDC42BPA, CDC42BPB, CDC42EP2, CDC42EP3, CDC42EP4, CDC42EP5, CDC42SE2, CDC73, CDCA7, CDCP1, CDH5, CDK19, CDK2AP2, CDK5, CDK6, CDKL3, CDKN1C, CDKN2C, CDV3, CELSR1, CENPQ, CEP112, CEP162, CEP350, CEP57, CERS6, CERT1, CES2, CFAP45, CFAP54, CHCHD5, CHD2, CHD3, CHD6, CHD7, CHMP1B, CHMP4B, CHN2, CIRBP, CLASP2, CLCF1, CLCN3, CLCN4, CLDN1, CLHC1, CLIC3, CLIC4, CLIP1, CLMN, CLN8, CLSPN, CNBP, CNIH3, CNIH4, CNKSR3, CNNM2, CNOT7, CNOT9, COA1, COA6, COG4, COL12A1, COL18A1, COL4A5, COL5A1, COLEC12, COP1, COPA, COPZ2, CORO1B, CORO2A, CORO2B, COX17, CPD, CPE, CPEB1, CPEB2, CPED1, CPNE2, CPS1, CPSF2, CPT2, CREB1, CREB5, CREBBP, CREBRF, CRIP1, CRIP2, CRYL1, CSNK2A1, CSNK2B, CSRNP1, CSTF2T, CTC1, CTNNA1, CTNNB1, CTNNBIP1, CTNND1, CTPS2, CTSC, CTSO, CTSS, CTSZ, CUL4B, CUL5, CXCL1, CXCL2, CXCL3, CXCL8, CXXC5, CYB5D2, CYB5R3, CYBRD1, CYFIP2, CYP24A1, CYP2J2, CYRIA, CYS1, CYSRT1, CYTH1, DAAM1, DALRD3, DAPK3, DBF4B, DCAF10, DCAF17, DCAF8, DCDC2, DCLK1, DCUN1D1, DDAH2, DDR1, DDX11, DDX3X, DDX55, DDX59, DEDD, DELE1, DENND1B, DENND2D, DENND4C, DEPDC7, DGKA, DGKH, DHRS1, DHRS12, DHRS13, DHX36, DHX9, DIXDC1, DKK3, DLC1, DLG1, DLX2, DNAAF11, DNAAF5, DNAJB2, DNAJC10, DNAJC14, DNAJC19, DNAJC21, DNAJC22, DNAJC30, DNAJC4, DNAJC6, DNASE1L1, DNASE2, DOCK1, DOCK11, DOCK4, DOCK8, DOK1, DOK4, DOK7, DORIP1, DPH3, DPP3, DPYSL2, DRC9, DSCC1, DSP, DUSP16, DUSP5, DUSP6, DYNC2H1, E2F5, E2F7, EAF2, ECE2, ECH1, ECHDC2, ECM1, ECT2, EDEM3, EDIL3, EDN1, EDNRA, EEF1D, EEF1E1, EFEMP2, EGLN1, EGR1, EHBP1L1, EID1, EID2B, EID3, EIF2S3, EIF3B, EIF3C, EIF4A1, EIF4EBP1, EIF4EBP2, EIF4ENIF1, ELAPOR1, ELAPOR2, ELF1, ELF2, ELK1, ELL, ELP3, EMC1, EMC10, EMC7, EME1, EMG1, EML4, EMSY, ENAH, ENG, ENTPD7, EPB41L4A, EPHB1, EPHB2, EPM2AIP1, EPRS1, EPS8L2, ERAP1, ERAP2, ERCC5, ERCC6L2, ERN1, ESCO1, ESCO2, ESYT2, ETNK1, ETS1, ETS2, ETV1, ETV5, EVC, EVI5, EXOC2, EXOC4, EXOC5, EXOC6B, EXOSC3, EXOSC6, EZR, F11R, F2RL1, F8, FABP4, FABP5, FAM107B, FAM111B, FAM114A1, FAM117A, FAM120B, FAM120C, FAM131A, FAM149B1, FAM167A, FAM168A, FAM20B, FAM234B, FAM241A, FAM3A, FAM43A, FAM89B, FANCD2, FANCF, FANCI, FAR2, FARP1, FARSB, FAS, FBLN7, FBXL13, FBXL15, FBXL17, FBXL2, FBXL6, FBXL7, FBXO16, FBXO25, FBXO3, FBXO32, FBXO45, FBXO9, FBXW11, FBXW9, FCF1, FCHO2, FCHSD2, FDXR, FERMT3, FERRY3, FEZ1, FGF1, FGF18, FGFBP1, FHAD1, FKBP15, FKBP1A, FKBP1B, FKBP4, FLRT2, FLVCR1, FLYWCH1, FMNL2, FN1, FNDC3A, FNDC3B, FNTB, FOS, FOSL2, FOXF2, FOXJ3, FOXO1, FPGT, FRG1, FRMD3, FSCN1, FSD1L, FTH1, FUBP3, FUCA1, FUS, FYRD1, FZD1, FZD5, GALK1, GALNT10, GALNT4, GANAB, GART, GATA3, GATAD2B, GCC2, GCHFR, GDA, GEMIN8, GFPT1, GGA2, GGA3, GGPS1, GGT1, GIGYF2, GIN1, GINS2, GINS3, GINS4, GJC1, GLIPR1, GLMP, GLS, GLT8D2, GM2A, GMFG, GNA15, GNAI1, GNAQ, GNS, GOLGA8A, GOLT1B, GPNMB, GPR161, GPR39, GPR4, GPRASP2, GPX3, GRAMD1B, GRB10, GREM1, GRK3, GRK5, GRN, GRPEL2, GSDME, GSK3B, GSN, GSPT1, GSR, GSTT1, GTF2A2, GTF2H4, GTF2I, GTPBP8, H1-0, H1-2, H2AC11, H2AC25, H2AC6, H2BC12, H2BC9, H4C11, HADHA, HBP1, HDAC8, HEATR5A, HECA, HECTD1, HEG1, HERC4, HERPUD2, HFE, HGSNAT, HIBADH, HIPK2, HIPK3, HMCES, HMGA2, HMGB3, HMGCS1, HMOX1, HNRNPA1, HNRNPA2B1, HNRNPD, HNRNPH2, HNRNPL, HNRNPLL, HOMER2, HOMER3, HOOK3, HOXA1, HOXB9, HS2ST1, HSD17B12, HSPBAP1, HSPD1, HTR4, HTRA1, HYCC2, ICA1, ICAM1, ICE2, ID1, ID2, IDE, IDS, IER3IP1, IER5, IER5L, IFFO1, IFI16, IFIT1, IFIT3, IFIT5, IFT70A, IFT74, IFT81, IFT88, IGDCC4, IGF2BP3, IGFBP6, IL11, IL12A, IL13RA2, IL18, IL32, IL7R, IMPA2, INCENP, ING5, INO80D, INPP4A, INSC, INTS4, IP6K2, IQCB1, IQCE, IREB2, IRF9, IRS2, ITCH, ITFG2, ITGB3, ITGB3BP, ITGB8, ITPR1, ITPRID2, ITSN1, IVNS1ABP, JAG1, JAK1, JMY, JPH1, KANSL1L, KAT2B, KAT6B, KBTBD11, KBTBD4, KBTBD7, KBTBD8, KCNAB1, KCNG1, KCNJ2, KCNK3, KCNMA1, KCTD1, KCTD18, KDELR1, KDM1B, KDM4B, KDM5B, KDSR, KHDC4, KIAA0232, KIAA1217, KIAA1549L, KIF1B, KIF23, KIFAP3, KLC3, KLF12, KLF5, KLF7, KLF9, KLHDC2, KLHL24, KLHL27, KLHL9, KPNA1, KRT34, KRT8, KRT80, L1CAM, LACTB2, LAMA4, LAMA5, LAMC1, LAMP1, LANCL1, LARP7, LARS1, LDHB, LDLR, LEPR, LFNG, LGALS3, LGR4, LGR5, LIAS, LIF, LIMD1, LIMK2, LINS1, LIX1L, LMBR1, LMNA, LNPEP, LONRF1, LOXL1, LOXL2, LOXL4, LPAR5, LPCAT1, LPCAT3, LPIN2, LPP, LPXN, LRATD2, LRCH3, LRFN4, LRIG1, LRMDA, LRP10, LRPPRC, LRRC34, LRRC37A2, LRRC41, LRRC69, LRRFIP1, LRRK1, LRRN4, LTBP2, LTBP3, LTBP4, LTV1, LXN, LY96, LYRM7, LZTS2, MAB21L1, MACROD1, MACROH2A1, MACROH2A2, MAGED1, MAGOHB, MALL, MAMDC2, MAML2, MAMLD1, MAN1A1, MANSC1, MAP2, MAP3K7CL, MAP3K9, MAP4K5, MARCKS, MARF1, MARK4, MARVELD1, MAST4, MATR3, MAVS, MBD4, MBD5, MBNL1, MBNL2, MCM3AP, MCTP1, MDFIC, MDK, MDM4, MED13, MED17, MED21, MED23, MED31, MED6, MEF2C, MEGF8, MELTF, MET, METTL16, METTL3, MEX3C, MEX3D, MFSD6, MGST1, MICAL2, MIEF2, MIMS2, MIS18BP1, MKRN1, MLF1, MLH3, MME, MMP1, MMP14, MND1, MOB1A, MOB3C, MOCS3, MORF4L2, MPDZ, MPHOSPH8, MPND, MPRIP, MR1, MRGPRF, MROH6, MRPL33, MRPL46, MRPL47, MRPL52, MRPS11, MRPS14, MRPS15, MRPS33, MRTO4, MSANTD4, MSI2, MSLN, MSRB3, MT1M, MTARC2, MTBP, MTERF3, MTFR1L, MTHFD2L, MTM1, MTMR1, MTMR4, MTMR6, MTSS1, MTURN, MUC20, MVP, MXD1, MXD4, MXRA7, MYBL1, MYH10, MYL9, MYO10, MYO19, MYO5A, MYO5C, MYO6, MYOF, MZT1, NAAA, NAB1, NADSYN1, NAGA, NALF1, NAMPT, NASP, NAV3, NBEA, NBPF10, NBR1, NCF2, NCKAP1, NCOA1, NCOA3, NCOA4, NCSTN, NDRG3, NDST2, NDUFS1, NEK1, NF1, NFAT5, NFATC2, NFKBIZ, NFX1, NIBAN1, NICN1, NIPBL, NLRC3, NLRX1, NMB, NME3, NMNAT2, NMRAL1, NMT1, NMU, NNMT, NNT, NOG, NOL4L, NOL6, NOP2, NOPCHAP1, NOX4, NPAS2, NPEPL1, NRF1, NRP2, NTNG1, NUCB1, NUDT22, NUMA1, NUP35, NUP58, OAT, OBSL1, OGFRL1, OGG1, OGT, OPA3, OPN3, OPTN, ORAI2, ORAI3, OSBPL10, OSBPL2, OSBPL6, OSMR, OTUB1, P2RX5, P2RY6, P3H2, P3H4, P4HA1, PACS2, PAG1, PAK1, PANK2, PAPSS1, PAPSS2, PAQR8, PARD3, PARL, PAX8, PBLD, PBXIP1, PCBD2, PCBP2, PCED1A, PCGF3, PCM1, PCNX2, PCNX3, PCYOX1, PDCD2, PDCD4, PDE2A, PDE4D, PDE8A, PDGFD, PDK2, PDLIM7, PDP2, PDPN, PDS5A, PDS5B, PDZD2, PDZD8, PELI1, PELI2, PELO, PEX10, PEX13, PEX7, PGBD3, PGF, PGM1, PGRMC2, PHACTR2, PHF3, PHKB, PHLPP1, PHYKPL, PI4K2A, PID1, PIGH, PIGN, PIK3C2A, PIK3CB, PIK3R2, PINX1, PIP4K2B, PJA2, PKIA, PKMYT1, PKNOX1, PLA2G4A, PLA2G4C, PLAC1, PLAGL1, PLBD1, PLEKHA1, PLEKHA8, PLPP3, PLPP6, PLSCR4, PLTP, PLVAP, PLXNA1, PLXNA2, PMCH, PMEPA1, PNISR, PNMA2, PNN, PNRC1, POFUT4, POGLUT1, POGLUT3, POGZ, POLD4, POLE, POLH, POLM, POLQ, POLR1E, POLR2H, POP1, PPARA, PPIL1, PPM1A, PPM1K, PPOX, PPP1R21, PPP1R3B, PPP1R3D, PPP2R2A, PPP2R5A, PPP2R5C, PRAG1, PRDX2, PRDX5, PREX1, PRICKLE1, PRICKLE2, PRKACA, PRKAR1A, PRKCQ, PRKCZ, PRKD1, PRMT2, PROS1, PRPF6, PRR5L, PRRG4, PRSS12, PRSS23, PRTFDC1, PRXL2A, PRXL2B, PSAP, PSD3, PSD4, PSMD7, PSME4, PTCHD1, PTCHD4, PTGR1, PTGR3, PTGS2, PTK2, PTP4A1, PTPN11, PTPN21, PTPRA, PTPRF, PTPRN2, PTPRR, PTX3, PXN, PXYLP1, PYGO2, PYROXD1, QKI, QPCT, QPRT, QSOX1, RAB12, RAB1B, RAB25, RAB27B, RAB40B, RAB5B, RAB6A, RABGAP1L, RAC3, RAD52, RAD54B, RAD54L, RAF1, RALGAPA1, RALGAPB, RALGPS2, RAP1GAP2, RAP2B, RAPGEF3, RARRES1, RASA3, RASAL2, RASGEF1A, RASSF8, RB1, RBBP4, RBBP9, RBKS, RBL2, RBM15, RBM15B, RBM23, RBM4, RBM4B, RC3H2, RCAN1, RCAN3, RCBTB2, RCHY1, RDX, RECQL4, REEP3, RELA, RETREG1, RETREG3, RETSAT, RFC4, RGL1, RGL2, RGMB, RGS4, RGS5, RHBDF1, RIC1, RIDA, RIGI, RIMKLB, RIMS2, RIOK3, RIOX1, RIPK1, RLIM, RMND5B, RNASE4, RNASEL, RNASET2, RNF121, RNF146, RNF170, RNF182, RNF187, RNF213, RO60, ROBO4, RORA, RP2, RPAIN, RPL14, RPL27A, RPL35A, RPL39L, RPLP2, RPS15A, RPS23, RPS27L, RPS6KA2, RPS6KB2, RRAD, RRAGA, RSF1, RTEL1, RTL8C, RTN2, RTN3, RUFY2, RUSC1, S100A2, S1PR3, SACK1A, SAMD9, SAMHD1, SAP18, SAP30L, SAT1, SATB1, SAXO6, SCAF4, SCAMP1, SCAND1, SCARB1, SCARB2, SCCPDH, SCD, SCG5, SCML1, SCRN2, SCRN3, SDCCAG8, SDE2, SEC14L1, SEC23IP, SEC24D, SECISBP2L, SECTM1, SEL1L, SELENOH, SEMA3C, SEMA4F, SENP3, SENP5, SERPINB1, SERPINB7, SERPINE1, SERPINH1, SERTAD3, SESTD1, SETD2, SEZ6L2, SFN, SFRP1, SFXN3, SGMS2, SH2B3, SH2D4A, SH3BP5, SH3BP5L, SH3GLB2, SH3KBP1, SH3RF3, SHISA3, SIDT2, SIGIRR, SIK1, SIK2, SIKE1, SIRPA, SIRPB1, SIRPD, SKIC3, SKIL, SKP2, SLC10A3, SLC16A3, SLC16A5, SLC16A6, SLC17A5, SLC1A1, SLC1A3, SLC1A4, SLC22A4, SLC24A1, SLC25A19, SLC26A2, SLC35E2B, SLC35G2, SLC37A2, SLC40A1, SLC66A3, SLC67A1, SLC68A1, SLC7A1, SLC7A11, SLC9D1, SLF2, SLFN5, SLIT2, SLPI, SMAD3, SMAD9, SMARCA1, SMARCA2, SMARCC2, SMARCE1, SMC3, SMC4, SMCHD1, SMG7, SMIM14, SMIM7, SMN1, SNAP23, SNAP29, SNCAIP, SNED1, SNN, SNRNP200, SNRPA1, SNRPN, SNTB2, SNU13, SNX19, SNX21, SNX25, SNX5, SNX9, SOAT1, SORBS1, SORD, SOS2, SOX17, SP8, SPAG4, SPAST, SPATA18, SPATA7, SPC24, SPG11, SPINT2, SPMIP4, SPOCD1, SPOCK1, SPRED1, SPTBN1, SPTLC1, SPTLC2, SPX, SQSTM1, SRGAP2, SRPRA, SRRT, SRSF11, SRSF8, SSBP3, SSH3, SSPN, SSR1, SSR3, SSU72, ST6GAL1, ST6GALNAC5, ST8SIA4, STAB1, STAC, STAM2, STAP2, STARD10, STAT2, STEAP1, STING1, STK36, STK4, STT3A, STX5, STX6, STXBP2, STYX, SUDS3, SULF2, SUMF1, SUN1, SUN3, SUPT16H, SUPT6H, SUSD6, SVIL, SWT1, SYBU, SYDE2, SYMPK, SYNC, SYNE2, SYNJ1, SYNJ2, SYNPO, SYTL1, SYTL2, TACSTD2, TAF13, TAF15, TAF1B, TAF8, TAGLN, TARS3, TATDN1, TBC1D12, TBC1D30, TBC1D8, TBC1D8B, TBCD, TBCEL, TBCK, TBL1X, TCEA2, TCEAL3, TCP11L1, TEF, TEFM, TENM2, TENM4, TERT, TES, TFAP2C, TGFA, TGFB1, TGFB1I1, TGFB2, THADA, THBD, THBS1, THRB, THSD4, TICRR, TIMP3, TJP1, TK2, TKT, TLCD1, TLE4, TLR3, TLR4, TMCC3, TMEM108, TMEM120A, TMEM134, TMEM156, TMEM17, TMEM200A, TMEM201, TMEM216, TMEM254, TMEM259, TMEM39A, TMEM41A, TMEM70, TMEM87B, TMF1, TMOD3, TMPO, TMTC4, TNC, TNFRSF10B, TNFRSF14, TNFRSF21, TNIP3, TNKS, TNKS2, TNS1, TNS2, TONSL, TOP1, TOR1AIP1, TOR1AIP2, TOR3A, TP53, TP53I3, TP53INP1, TP53INP2, TPCN2, TPGS1, TPP1, TPR, TPRKB, TRAF4, TRAF5, TRAPPC10, TRERF1, TRIB2, TRIM13, TRIM2, TRIM22, TRIM23, TRIM35, TRIM44, TRIM5, TRIM55, TRIM6, TRIML2, TRIO, TRIOBP, TRMT10A, TRMT13, TRMT1L, TRNAU1AP, TRNP1, TRUB1, TSHZ1, TSLIG3A, TSLIG3C, TSPAN14, TSPYL4, TTC12, TTC3, TTPAL, TTYH3, TUBA4A, TUBD1, TUBGCP5, TXNDC16, TXNIP, TYRO3, TYSND1, U2AF1, U2AF2, U2SURP, UACA, UBA6, UBALD2, UBE2D3, UBE2T, UBE2Z, UBE3B, UBE4B, UBN1, UBR5, UBTF, UCHL1, UCK2, UCP2, UFM1, UGGT1, UNC13D, UPRT, USO1, USP32, USP42, USP48, UTRN, VCAN, VCPIP1, VEGFB, VEGFC, VEPH1, VGLL4, VIM, VKORC1L1, VMA21, VMP1, VPS13C, VPS41, VSIR, WASHC4, WASL, WBP1L, WDFY1, WDR26, WDR4, WDR44, WDR53, WDR6, WHAMM, WIPI2, WNK1, WNT5A, WNT5B, WWOX, XIAP, XPR1, YAF2, YAP1, YARS1, YPEL2, ZBTB25, ZBTB3, ZBTB35, ZBTB41, ZBTB44, ZBTB47, ZC3H11A, ZCCHC24, ZDBF2, ZDHHC20, ZDHHC23, ZDHHC5, ZFP36L1, ZFP69, ZFP90, ZFPL1, ZFYVE1, ZGRF1, ZHX2, ZHX3, ZMAT1, ZMAT3, ZMYM2, ZMYM3, ZMYM5, ZMYM6, ZNF114, ZNF117, ZNF133, ZNF217, ZNF224, ZNF234, ZNF268, ZNF277, ZNF300, ZNF302, ZNF318, ZNF32, ZNF320, ZNF33B, ZNF362, ZNF395, ZNF397, ZNF436, ZNF513, ZNF514, ZNF518A, ZNF557, ZNF558, ZNF585A, ZNF587, ZNF592, ZNF654, ZNF670, ZNF672, ZNF75D, ZNF785, ZNF804A, ZNHIT2, ZNRF2, ZRANB1, ZSCAN31, ZSWIM8, ZYG11B
Column: mmc2.xls-brMDfullANOVAResults-Gene_Symbol
Caption: (one that controls for false discovery rate) and secondarily according to fold changes (see **Table S1**)  Table S1. Microarray Sample Preparation, Data Analysis and Validation, and the Full Microarray Data Set, Related to Figure 1

Paper: PMC3507630
